Paper: PMC10801989
Source: Rummagene, which extracts columns of genes from supplementary tables. Genes are given as human symbols even where the study used another organism, and not in the table's order.

Column: 12886_2024_3292_MOESM2_ESM.xlsx-Table_S2-Unnamed_1
Genes (12): HPX F9 DPT APOC1 HBB KDR HRNR CA1 VEGFA CFHR1 F11 FLT1
